Source: Rummagene, which extracts columns of genes from supplementary tables. Genes are given as human symbols even where the study used another organism, and not in the table's order.

Genes (699): HOMER1 PLPP7 MARK1 NCKIPSD NEBL IDH2 ATP5PO TMEM185A NELL1 TFEB SSH2 WNK2 INKA2 GADD45A TMEM132A FNDC10 STAC3 ZNF287 TUBA4A FBXO32 FRY DCUN1D2 DMPK COL22A1 MEIS1 CITED4 GFOD1 LDB3 KCNQ5 KCNN2 CMYA5 ARHGAP31 DNAJC6 STYXL2 CSK MLLT6 MYLK3 LRRC39 SMYD1 MYH7B DYRK1B UNC45B RASSF5 SGCB RGS3 ARK2N ITPRIP ALPK2 WNT5B ALDH4A1 FRMD3 RILPL1 DUSP6 STOX2 ZBTB46 RXRG GRK4 IQCE ARHGAP42 CCDC69 IFT38 MYH11 ZNF219 KCNIP2 DACT3 ETV1 COQ8A MEF2A MAMDC4 KRABD3 CEP97 ACE2 ABTB2 PPP2R3B ASPNAT NES PITPNM2 SORBS2 DUSP26 ATP1A2 SEMA7A ADGRB2 PDK1 SLC47A1 FEM1A SLC2A12 STK39 C3orf62 TRDN ANKRD1 PLEKHH3 KLHL30 SATB1 LBH DUSP28 ATP2A2 SEC61A2 KCNC3 XPR1 PPP1R3F COLQ ESRRG CCDC85B NDUFA8 BZW2 ZNF704 MTURN CSRP3 CNN1 PDE4DIP CRACR2B ASB2 JPH3 TMEM129 ZNF213 GYS1 NDRG4 SLC30A3 ITGB1BP2 RAB12 B4GALNT3 MKRN1 CRIP2 ADGRL3 FBXO25 DDIT4L LMO7 ASPRV1 ZNF629 FHOD3 PANK4 PRRT3 SGPP2 ABCA3 TNNI1 FDXR SRL CORO6 PKIA ATP5MC3 ARFRP1 NDRG2 CS FKBP4 TSPOAP1 CADM4 ZNF844 NDUFS7 SRP14 POPDC2 TBX5 SMARCD3 ADCY1 AFF3 ATP5F1C OBSCN FILIP1 CBX8 COLGALT2 OGDHL CKM TRPM4 MIB2 ATP5MG SYPL2 MFN2 TBX2 JAG1 CBX4 SHD C11orf96 SYNDIG1 FBXO9 SIX5 DOK6 MITF MPP2 RHOBTB2 SYN1 COL11A2 MRAS C1orf105 ABLIM1 PNPLA2 OBI1 COA1 MEF2C TMX4 RCSD1 TNRC6B SLC25A11 PRKAA2 ST3GAL3 LMTK2 POFUT4 RIC8B FBH1 EMILIN2 PLEKHM2 MACF1 RASL11B MGST3 TMEM200B SPRY4 NIPSNAP3B SLC25A12 PYGM GRAMD2B TMEM121B SDK2 PTH1R AKAP6 KLHL41 RBM20 ACTA1 DOT1L TECRL NMNAT1 RBM38 XIRP1 PACSIN1 HSDL1 MDH1 IFT81 LMOD2 COX7B BTG1 ARHGEF37 LIMS2 KCNJ5 ERBB4 XPO4 RASL10B SCARF2 PDK2 MMP15 CACNB2 SLC4A3 ALKBH5 SVIL PAM KREMEN1 RCAN2 VWA8 DYSF CHST11 FBXL22 DGKI WDFY2 ADCY9 CKMT2 VPS37B CDC14B UNC5B HRC ABCC5 COX5B MAP3K20 PGAM2 RBPMS2 VWDE NEXN TNRC18 ENO3 EHD3 PPM1J RPP25L LSMEM2 RYR2 CAMK2A GABBR1 FH TESC PTPA FLNC COX5A KIF26B SAP30 ATP1B2 HEG1 GATA4 PDE6D TRIM63 ADSS1 TMEM127 TMOD1 ILDR2 NECAB3 ENGASE PER1 RGS5 CASZ1 GFRA3 ZMAT4 MYBPC3 NBEA ACTA2 BAG1 TTN EPHB3 KIAA0319 DPYSL4 RBM24 PLN IDH3A SAMD10 ITGA7 MPHOSPH9 USP28 FITM1 INPP5J TNNT2 PPP1R13B DENND5B ABHD8 MAPDA CNTFR TXLNB TRAPPC9 PEBP4 WDR37 PLEKHA7 HK1 ADAM11 CPT1A CDKN1B OPHN1 SNX21 ADGRL1 MGARP MSRB3 OPCML MASP1 SKIDA1 CREM FXYD6 TBX20 USP2 PRKAR2B SYNPO2L CLMB MADD GPI CCDC28B ACACB CDIN1 ADPRHL1 CNNM1 PDHA1 STK11 ZNF827 HSPB7 KBTBD8 APBB1 GFM2 PPARGC1A CGNL1 SH3BGR NDUFB5 TIPARP KLHL21 HMCN1 UBXN2B GJA3 TSPAN9 SYNGR1 TMEM14B STRN KCNH2 SDHA DDN ACTC1 NDUFV1 MEF2D ZMAT5 SIRPA GRIA1 ETV5 CACNA1C RABL6 GPAT3 DMWD UBR3 TPM2 LRRC20 CTNNA3 SPEG AMIGO1 MORN4 PPP1R26 MTX2 ZNF439 KCNMB4 ANK2 SLC8A1 ZNF672 SELENOW NOSIP ZNF580 PRKAG2 LMOD1 MEGF8 DIXDC1 SOBP KCNA7 SMTNL2 GGT7 GOT1 JPH1 PBXIP1 THRA FEZ1 PTGES3L KLHDC3 MAPRE3 BBX PROB1 SPTB FBXW4 SLC41A1 ABCA2 HDAC9 NIPAL3 NPTN NDUFAF4 C10orf71 GRIA3 XYLT1 C3orf18 FASTKD1 ZBTB42 MYH7 MYL7 CASQ1 H2BC21 KCNJ4 GDF11 LIPE CADPS COX6A2 HERC3 TACC2 LAPTM4B PLAAT1 FRAT1 DYRK1A CAP2 VDAC3 NT5M UQCRC2 DLG3 COX6B1 VAMP2 ANKH RADIL FITM2 CPLANE2 B3GALT1 INHA MACROH2A1 PPP1R12B BCOR MPPED2 GDF2 TMEM38A CYP2J2 MLIP ZFPM1 GKAP1 CPVL FGF10 PAIP2B TMEM143 SYNM YPEL1 CAMK2D JPH2 MYL3 SSBP2 TSC22D4 MRPL15 CCDC80 RNF207 CACNG6 WDTC1 NKX2-5 DCBLD2 RHOT2 GOT2 TGFB3 ALDOA NPDC1 TNNC1 LMO2 PPME1 FAM234A OBSL1 NKX2-6 EDNRA TTBK2 TNNC2 PIGS CACNA1D ZC2HC1A H1-10 DGLUCY COL2A1 HTR1B EVI5L TARS2 CAMK1D KDM4B PRICKLE1 CSDC2 MAPKAPK3 IRX3 SAMD1 PRDX2 SMPX CASKIN2 NDUFA9 C16orf86 ALKBH4 MINDY1 TMEM163 CCDC9B ATP5MC1 TRIM54 PBX3 OGDH PKD1 ATAD2 PREPL CLSTN2 CA5B CHCHD6 ARHGEF9 NDUFB9 CAND2 TPM1 NFYC MYO18B OXCT1 MTFR1L PGAP4 FABP3 RUBCN ZER1 PIK3AP1 MAPKAPK2 NCKAP5L SPATA25 ACTN2 COQ9 HACD1 INPP5A UQCRC1 PPP1R1A FOXK1 TNNI3 AUTS2 KLHL31 MLF1 EXTL1 SNTA1 FRS3 ACO2 LURAP1 MYH6 TMEM201 IRGQ RNF8 MYL4 TLCD5 TGFB2 IRF2BPL ENOX2 GPRASP2 SLC25A4 TET2 PPP1R14C DPF3 INTS6L HCN4 MYO18A AJM1 ADAMTSL4 PYGB ADAMTS3 PCDHGB6 ATG4D NNT TRH EEFSEC PRKACA PPFIA4 FLYWCH1 GCK AGL GSTM4 SNAP25 APOBEC2 A2M FZD3 KDM6A PRUNE1 VPS45 CCDC106 FGF8 MB CACNA1H ATPAF1 IRX4 MYL9 ATP5F1B RHOBTB3 MYZAP NUDT4 BMP7 POU4F1 ADORA1 RNF208 MGAT5 CCDC141 FAM78A FLYWCH2 KLHL38 ZNF512B KIFAP3 ECSIT MYOZ2 ATP5PD MEIS2 USP13 NDRG3 VWA5A ATP1A1 PRRG3 SH3BP4 PPP1R3A KIF13A MAN2A2 RIMKLA FBXL17 GNG7 FIGN DNAJB2 NCAM1 PKM HSPB3 GAL3ST3 PDLIM5 ADCY6 MYOM1 ZNF768 EEF1A2 SYNE1 TBKBP1 AFF2 CBX6 COX8A PHKA1 RRAD MAN1C1 COQ10A PIP4K2A NAA40 MAPK12 ATP5F1A LHFPL2 OXNAD1 ABI2 PLCL1 CYC1 SMAD9 TCAP DPP7 TRIM55 KIDINS220 LTBP1 CADPS2 PPP1R9A NFE2L1 VIPR2 SGCA PPM1K NXPH3 CLGN MAPK4 NDUFS2 ACAD8 TOM1L2 LRP12 TTLL5 SLC2A4 MYOCD STRIP2 ZNF865 PFKM
Column: mmc6.xlsx-Sheet1-Unnamed_1
Caption: upregulated genes in KDM1A+2a−/− cells were downregulated in KDM1A−/− cardiac cells (Figure 4C and **Dataset S5**)  Dataset S5. Overlapping DEGs in KDM1A−/− versus WT and KDM1A+2a−/− versus WT cardiac cells, related to Figure 4 and Figure S4List of 775 DEGs commonly dysregulated in the comparisons KDM1A−/− versus WT and KDM1A+2a−/− versus WT cardiac cells, but with opposite expression trends (Downregulated in the comparison KDM1A−/− versus WT and Upregulated in the comparison KDM1A+2a−/− versus WT, FDR<0.05, FPKM>1, LogFC ≥|0.5|)

Paper: PMC9287196
